Paper: PMC8987778
Source: Rummagene, which extracts columns of genes from supplementary tables. Genes are given as human symbols even where the study used another organism, and not in the table's order.

Column: fimmu-13-831849.nxml--Gene
Caption: DS affinity. After excluding redundancies, a total of 408 unique proteins were obtained ( **Table 1**)  DS-affinity enriched autoantigen-ome from human HFL1 cellsDownA2MAARSACTA2ACTBACTBL2ACTN1ACTN4AFPAHNAKALBALPPANP32AANP32BANP32CANP32EANXA2ANXA2P2ANXA5ANXA6AP1B1AP3B1AP3B2AP3D1APOA1APODARCN1ARF1ARHGAP1ARHGDIAATP5BBCAT1BCCIPBGNBSGBZW2C1QBPCALD1CALM1CALRCALUCANXCAP1CAPN1CAPN2CAPNS1CAPZA1CAPZBCAVIN1CBX1CCDC6CCT2CCT8CD248CDC37CKAP4CKBCLIC1CLIC4CLTCCLTCL1CNPY2COL12A1COL1A1COL1A2COL2A1COL3A1COL5A1COL6A1COL6A2COL6A3COPACOPB1COPB2COPZ1CORO1CCRKCRTAPCSPG4CTSBCTSDCUTADBN1DCNDCTN1DCTN2DDB1DDX39DDX39BDHX15DHX9DIABLODKC1DLSTDNAJB11DPP3DPYSL2DRG1DYNC1H1DYNC1I2EEF1A1EEF1A2EEF1B2EEF1DEEF1GEEF2EFTUD2EHD2EIF2S1EIF3AEIF3BEIF3CLEIF3EEIF3FEIF3GEIF3LEIF4A1EIF4A3EIF4G1EIF4G2EIF5AEIF5A2EIF6ELAVL1ELOBENO1ENO2ENOPH1EPRSERP44EWSR1FAF1FAM62AFASNFBLN1FKBP10FKBP9FLNAFLNBFLNCFN1FSTL1FTH1G6PDGANABGAPDHGAR1GDI1GDI2GLRX3GMFBGPC1GSNGTF2IH2AFVH2AFY2HARSHDGFHDLBPHEBP2HEXBHIST1H1BHIST1H1CHIST1H2BLHIST1H4JHIST2H2BEHIST2H3DHMGB1L1HNRNPA1HNRNPA2B1HNRNPA3HNRNPCHNRNPCL1HNRNPDHNRNPDLHNRNPFHNRNPH1HNRNPH3HNRNPKHNRNPRHNRNPUHNRNPUL1HSP90AA1HSP90AA2HSP90AB1HSP90B1HSPA1AHSPA1LHSPA4HSPA5HSPA8HSPA9HSPB1HSPD1HSPG2HTATSF1HYOU1IGBP1ILF2ILF3IQGAP1IRGQITGB1KARSKPNA3KPNB1KTN1LAMB1LAMC1LCP1LGALS1LMNALMNB1LMNB2LRPPRCLSM2LSM6MAGOHBMANBAMAP1BMAPRE1MOV10MSNMVPMXRA5MYH10MYH9MYL6MYLKMYO1CNACANAP1L1NAP1L4NASPNCLNESNEU1NEXNNFU1NME1NMT1NMT2NPEPPSNPM1NUDCNUDT21NUDT5NUMA1P3H1P3H3P3H4P4HA2P4HBPA2G4PABPC1PABPC4PARVAPCNAPDIA3PDIA4PDIA6PFDN2PFN1PFN2PLECPLOD1PLOD3PLS3PPIBPRDX3PRDX4PRKAR2APRKCDBPPRKCSHPRKDCPRMT1PRPF8PSAPPSMA3PSMA4PSMA5PSMA6PSMA7PSMB1PSMB3PSMB4PSMB6PSMB7PSMD1PSMD12PSMD13PSMD6PSMD7PTBP1PTCD3PUF60PZPQARSRAB1ARAB7ARAD23ARAD23BRALYRBBP4RBM3RBMXL2RCN3RDXROD1RPF2RPL11RPL12RPL15RPL18RPL22RPL5RPL6RPL7RPLP0RPLP2RPS18RPS19RPS2RPS3RPS3ARPS4XRPS8RPS9RRBP1SAE1SEPHS1SEPT2SERPINE1SERPINH1SETSF3B1SF3B3SFPQSFRS11SFRS2SFRS7SH3BGRL3SKP1SLC3A2SMSSND1SNRNP200SNRPASNRPBSNRPD1SNRPD2SNRPD3SNRPESPTAN1SPTBN1SSBSSBP1SSRP1ST13STRBPSUB1SUMO1SUPT16HSYNCRIPTFGTHBS1TLN1TLN2TNCTPD52L2TPM1TPM2TPM3TPM4TPP1TPRTPT1TROVE2TUBA1CTUBA4ATUBBTUBB1TUBB4BTXNTXNDC17TXNDC5TXNRD1UBA1UCHL1UGCGL1UPF1USP5USP9XVASNVAT1VBP1VCLVCPVIMWARSXRCC5XRCC6YBX3YWHABYWHAEYWHAGYWHAHYWHAQYWHAZ
Genes (403): A2M AARS1 ACTA2 ACTB ACTBL2 ACTN1 ACTN4 AFP AHNAK ALB ALPP ANP32A ANP32B ANP32E ANXA2 ANXA5 ANXA6 AP1B1 AP3B1 AP3B2 AP3D1 APOA1 APOD ARCN1 ARF1 ARHGAP1 ARHGDIA ATP5F1B BCAT1 BCCIP BGN BSG BZW2 C1QBP CALD1 CALM1 CALR CALU CANX CAP1 CAPN1 CAPN2 CAPNS1 CAPZA1 CAPZB CAVIN1 CAVIN3 CBX1 CCDC6 CCT2 CCT8 CD248 CDC37 CKAP4 CKB CLIC1 CLIC4 CLTC CLTCL1 CNPY2 COL12A1 COL1A1 COL1A2 COL2A1 COL3A1 COL5A1 COL6A1 COL6A2 COL6A3 COPA COPB1 COPB2 COPZ1 CORO1C CRK CRTAP CSPG4 CTCFL CTSB CTSD CUTA DBN1 DCN DCTN1 DCTN2 DDB1 DDX39A DDX39B DHX15 DHX9 DIABLO DKC1 DLST DNAJB11 DPP3 DPYSL2 DRG1 DYNC1H1 DYNC1I2 EEF1A1 EEF1A2 EEF1B2 EEF1D EEF1G EEF2 EFTUD2 EHD2 EIF2S1 EIF3A EIF3B EIF3CL EIF3E EIF3F EIF3G EIF3L EIF4A1 EIF4A3 EIF4G1 EIF4G2 EIF5A EIF5A2 EIF6 ELAVL1 ELOB ENO1 ENO2 ENOPH1 EPRS1 ERP44 ESYT1 EWSR1 FAF1 FASN FBLN1 FKBP10 FKBP9 FLNA FLNB FLNC FN1 FSTL1 FTH1 G6PD GANAB GAPDH GAR1 GDI1 GDI2 GLRX3 GMFB GPC1 GSN GTF2I H1-2 H1-5 H2AZ2 H2BC13 H2BC21 H3C13 H4C11 HARS1 HDGF HDLBP HEBP2 HEXB HNRNPA1 HNRNPA2B1 HNRNPA3 HNRNPC HNRNPCL1 HNRNPD HNRNPDL HNRNPF HNRNPH1 HNRNPH3 HNRNPK HNRNPR HNRNPU HNRNPUL1 HSP90AA1 HSP90AB1 HSP90B1 HSPA1A HSPA1L HSPA4 HSPA5 HSPA8 HSPA9 HSPB1 HSPD1 HSPG2 HTATSF1 HYOU1 IGBP1 ILF2 ILF3 IQGAP1 IRGQ ITGB1 KARS1 KPNA3 KPNB1 KTN1 LAMB1 LAMC1 LCP1 LGALS1 LMNA LMNB1 LMNB2 LRPPRC LSM2 LSM6 MACROH2A2 MAGOHB MANBA MAP1B MAPRE1 MOV10 MSN MVP MXRA5 MYH10 MYH9 MYL6 MYLK MYO1C NACA NAP1L1 NAP1L4 NASP NES NEU1 NEXN NFU1 NME1 NMT1 NMT2 NPEPPS NPM1 NUCLEOLIN NUDC NUDT21 NUDT5 NUMA1 P3H1 P3H3 P3H4 P4HA2 P4HB PA2G4 PABPC1 PABPC4 PARVA PCNA PDIA3 PDIA4 PDIA6 PFDN2 PFN1 PFN2 PLEC PLOD1 PLOD3 PLS3 PPIB PRDX3 PRDX4 PRKAR2A PRKCSH PRKDC PRMT1 PRPF8 PSAP PSMA3 PSMA4 PSMA5 PSMA6 PSMA7 PSMB1 PSMB3 PSMB4 PSMB6 PSMB7 PSMD1 PSMD12 PSMD13 PSMD6 PSMD7 PTBP1 PTBP3 PTCD3 PUF60 PZP RAB1A RAB7A RAD23A RAD23B RALY RBBP4 RBM3 RBMXL2 RCN3 RDX RO60 RPF2 RPL11 RPL12 RPL15 RPL18 RPL22 RPL5 RPL6 RPL7 RPLP0 RPLP2 RPS18 RPS19 RPS2 RPS3 RPS3A RPS4X RPS8 RPS9 RRBP1 SAE1 SEPHS1 SERPINE1 SERPINH1 SET SF3B1 SF3B3 SFPQ SH3BGRL3 SKP1 SLC3A2 SMS SND1 SNRNP200 SNRPA SNRPB SNRPD1 SNRPD2 SNRPD3 SNRPE SPTAN1 SPTBN1 SRSF11 SRSF2 SRSF7 SSB SSBP1 SSRP1 ST13 STRBP SUB1 SUMO1 SUPT16H SYNCRIP TFG THBS1 TLN1 TLN2 TNC TPD52L2 TPM1 TPM2 TPM3 TPM4 TPP1 TPR TPT1 TUBA1C TUBA4A TUBB TUBB1 TUBB4B TXN TXNDC17 TXNDC5 TXNRD1 UBA1 UCHL1 UGGT1 UPF1 USP5 USP9X VASN VAT1 VBP1 VCL VCP VIM WARS1 XRCC5 XRCC6 YBX3 YWHAB YWHAE YWHAG YWHAH YWHAQ YWHAZ

Column: Table_1.xlsx-GeneLists-Symbol
Caption: proteins and genes that are up- or down-regulated in SARS-CoV-2 infection (Coronascape database comparison, **Supplementary Table 1**)  Click here for additional data file
Genes (405): A2M AARS1 ACTA2 ACTB ACTBL2 ACTN1 ACTN4 AFP AHNAK ALB ALPP ANP32A ANP32B ANP32E ANXA2 ANXA5 ANXA6 AP1B1 AP3B1 AP3B2 AP3D1 APOA1 APOD ARCN1 ARF1 ARHGAP1 ARHGDIA ATP5F1B BCAT1 BCCIP BGN BSG BZW2 C1QBP CALD1 CALM1 CALR CALU CANX CAP1 CAPN1 CAPN2 CAPNS1 CAPZA1 CAPZB CAVIN1 CAVIN3 CBX1 CCDC6 CCT2 CCT8 CD248 CDC37 CKAP4 CKB CLIC1 CLIC4 CLTC CLTCL1 CNPY2 COL12A1 COL1A1 COL1A2 COL2A1 COL3A1 COL5A1 COL6A1 COL6A2 COL6A3 COPA COPB1 COPB2 COPZ1 CORO1C CRK CRTAP CSPG4 CTCFL CTSB CTSD CUTA DBN1 DCN DCTN1 DCTN2 DDB1 DDX39A DDX39B DHX15 DHX9 DIABLO DKC1 DLST DNAJB11 DPP3 DPYSL2 DRG1 DYNC1H1 DYNC1I2 EEF1A1 EEF1A2 EEF1B2 EEF1D EEF1G EEF2 EFTUD2 EHD2 EIF2S1 EIF3A EIF3B EIF3CL EIF3E EIF3F EIF3G EIF3L EIF4A1 EIF4A3 EIF4G1 EIF4G2 EIF5A EIF5A2 EIF6 ELAVL1 ELOB ENO1 ENO2 ENOPH1 EPRS1 ERP44 ESYT1 EWSR1 FAF1 FASN FBLN1 FKBP10 FKBP9 FLNA FLNB FLNC FN1 FSTL1 FTH1 G6PD GANAB GAPDH GAR1 GDI1 GDI2 GLRX3 GMFB GPC1 GSN GTF2I H1-2 H1-5 H2AZ2 H2BC13 H2BC21 H3C13 H4C11 HARS1 HDGF HDLBP HEBP2 HEXB HNRNPA1 HNRNPA2B1 HNRNPA3 HNRNPC HNRNPCL1 HNRNPD HNRNPDL HNRNPF HNRNPH1 HNRNPH3 HNRNPK HNRNPR HNRNPU HNRNPUL1 HSP90AA1 HSP90AB1 HSP90B1 HSPA1A HSPA1L HSPA4 HSPA5 HSPA8 HSPA9 HSPB1 HSPD1 HSPG2 HTATSF1 HYOU1 IGBP1 ILF2 ILF3 IQGAP1 IRGQ ITGB1 KARS1 KPNA3 KPNB1 KTN1 LAMB1 LAMC1 LCP1 LGALS1 LMNA LMNB1 LMNB2 LRPPRC LSM2 LSM6 MACROH2A1 MAGOHB MANBA MAP1B MAPRE1 MOV10 MSN MVP MXRA5 MYH10 MYH9 MYL6 MYLK MYO1C NACA NAP1L1 NAP1L4 NASP NES NEU1 NEXN NFU1 NME1 NMT1 NMT2 NPEPPS NPM1 NUCLEOLIN NUDC NUDT21 NUDT5 NUMA1 P3H1 P3H3 P3H4 P4HA2 P4HB PA2G4 PABPC1 PABPC4 PARVA PCNA PDIA3 PDIA4 PDIA6 PFDN2 PFN1 PFN2 PLEC PLOD1 PLOD3 PLS3 PPIB PRDX3 PRDX4 PRKAR2A PRKCSH PRKDC PRMT1 PRPF8 PSAP PSMA3 PSMA4 PSMA5 PSMA6 PSMA7 PSMB1 PSMB3 PSMB4 PSMB6 PSMB7 PSMD1 PSMD12 PSMD13 PSMD6 PSMD7 PTBP1 PTBP3 PTCD3 PUF60 PZP QARS1 RAB1A RAB7A RAD23A RAD23B RALY RBBP4 RBM3 RBMXL2 RCN3 RDX RO60 RPF2 RPL11 RPL12 RPL15 RPL18 RPL22 RPL5 RPL6 RPL7 RPLP0 RPLP2 RPS18 RPS19 RPS2 RPS3 RPS3A RPS4X RPS8 RPS9 RRBP1 SAE1 SEPHS1 SEPTIN2 SERPINE1 SERPINH1 SET SF3B1 SF3B3 SFPQ SH3BGRL3 SKP1 SLC3A2 SMS SND1 SNRNP200 SNRPA SNRPB SNRPD1 SNRPD2 SNRPD3 SNRPE SPTAN1 SPTBN1 SRSF11 SRSF2 SRSF7 SSB SSBP1 SSRP1 ST13 STRBP SUB1 SUMO1 SUPT16H SYNCRIP TFG THBS1 TLN1 TLN2 TNC TPD52L2 TPM1 TPM2 TPM3 TPM4 TPP1 TPR TPT1 TUBA1C TUBA4A TUBB TUBB1 TUBB4B TXN TXNDC17 TXNDC5 TXNRD1 UBA1 UCHL1 UGGT1 UPF1 USP5 USP9X VASN VAT1 VBP1 VCL VCP VIM WARS1 XRCC5 XRCC6 YBX3 YWHAB YWHAE YWHAG YWHAH YWHAQ YWHAZ
